Paper: PMC12143891
Source: Rummagene, which extracts columns of genes from supplementary tables. Genes are given as human symbols even where the study used another organism, and not in the table's order.

Column: pbio.3003149.s008.tsv--metric; pbio.3003149.s009.tsv--metric
Genes (3): PCSK7 PCSK5 PCSK9
